Paper: PMC10174420
Source: Rummagene, which extracts columns of genes from supplementary tables. Genes are given as human symbols even where the study used another organism, and not in the table's order.

Column: medi-102-e33686-s001.xlsx-29_different_gene_sets-CD83
Genes (27): CXCL10 CCL5 PRF1 BACH2 ITM2C GPR146 CCL16 PMCH PDCD1 VSIR CD40 B2M CCL17 EVI2B CD2 DDX4 IFNG IL12RB2 CD1A CMA1 KLRC1 IDO1 CD8A BTLA CLEC4C HLA-E CD4

Column: medi-102-e33686-s001.xlsx-29_different_gene_sets-LAMP3
Genes (25): CD38 BANK1 VSIR TPO CD226 KLRF1 CXCR3 TMPRSS6 CXCL13 CCL22 LAG3 CD68 LAIR2 HLA-A GZMA MS4A2 CD1E PLAT HSD17B11 IFIT1 CD19 CD274 CD58 TBX21 SELP

Column: medi-102-e33686-s001.xlsx-29_different_gene_sets-CCL1
Genes (22): TPSAB1 CD27 CTSC GZMB AHR CTLA4 BLK CLEC5A TGFBR2 LGALS9 HLA-C THEMIS2 CD160 TAP1 CXCR5 SMAD2 KDM6B CCND1 CD209 CD70 CD8B IFIT2

Column: medi-102-e33686-s001.xlsx-29_different_gene_sets-Unnamed_5
Genes (18): CXCL2 TNFRSF9 CXCR6 IL3RA CXCL10 CCL13 ICOSLG GLYR1 BTLA CD28 MEGF9 STAT4 LAPTM4B CD244 LGMN CYBB IFIT3 PDCD1LG2

Column: medi-102-e33686-s001.xlsx-29_different_gene_sets-Unnamed_6
Genes (16): HLA-DQB1 TFRC IRF7 FUCA1 CD40LG ICOS PLAUR MNDA CCL14 GATA3 CD38 CD79A CD274 CXCL13 SLAMF1 NECTIN3

Column: medi-102-e33686-s001.xlsx-29_different_gene_sets-Unnamed_7
Genes (17): CXCL9 IL12RB2 ICOS AIM2 ISG20 CTLA4 RNF145 IL26 HLA-DQB2 TNFSF14 CD79B IRF8 TGFBR3 F5 CD80 GPNMB NLRP12

Column: medi-102-e33686-s001.xlsx-29_different_gene_sets-Unnamed_8
Genes (16): SLAMF1 NETO2 LTA HS3ST2 MMP7 MX1 GNLY TNFSF15 HLA-DQA2 IL11RA HAVCR2 LILRA4 PDCD1LG2 TIGIT PADI4 FCRL1

Column: medi-102-e33686-s001.xlsx-29_different_gene_sets-Unnamed_9
Genes (16): SELL LAG3 PHEX TNFSF18 CSF2 ICAM1 TNFRSF18 KLRD1 CCL11 TIGIT GZMB MX2 HLA-DQA1 FCRL3 LGMN ADAT2

Column: medi-102-e33686-s001.xlsx-29_different_gene_sets-Unnamed_10
Genes (15): CHST2 PLD4 IFNG HVCN1 MMP9 TNFRSF25 IRF4 MX2 TNFSF4 HLA-A CD70 LAIR1 TRANK1 IL4I1 RSAD2

Column: medi-102-e33686-s001.xlsx-29_different_gene_sets-Unnamed_11
Genes (14): TM4SF19 CXCL9 TNFSF8 TNFSF10 PRKCQ TIGIT CTLA4 PTCRA TNFRSF4 HLA-DMA IL12A TNFSF9 IL33 RALGPS2

Column: medi-102-e33686-s001.xlsx-29_different_gene_sets-Unnamed_12
Genes (9): ICOSLG CXCL12 FCRL5 IL12B ANXA1 TNFRSF8 NFE2L3 HLA-DOB TNFSF9

Column: medi-102-e33686-s001.xlsx-29_different_gene_sets-Unnamed_13
Genes (8): IRF1 SIRPG TLR2 LIMA1 TNFRSF9 HLA-DRB1 CXCL10 KIR3DL1

Column: medi-102-e33686-s001.xlsx-29_different_gene_sets-Unnamed_14
Genes (8): TNFSF14 IL1R2 HFE CD86 PRF1 LPXN PLA2G2D BMPER

Column: medi-102-e33686-s001.xlsx-29_different_gene_sets-Unnamed_15
Genes (7): ITGA2 BMP8A IL2RG PDCD1 ICOS HLA-B STAT1

Column: medi-102-e33686-s001.xlsx-29_different_gene_sets-Unnamed_16
Genes (7): CXCL11 TBX21 MX1 CCL5 LAIR1 HSDL2 HLA-DRB5

Column: medi-102-e33686-s001.xlsx-29_different_gene_sets-Unnamed_17
Genes (6): HLA-DOA HTATIP2 LCK HMOX1 TNFRSF8 IL21R

Column: medi-102-e33686-s001.xlsx-29_different_gene_sets-Unnamed_18
Genes (6): IL17B HLA-DPB1 TRAF3IP3 FKBP1A TNFSF15 CD276

Column: medi-102-e33686-s001.xlsx-29_different_gene_sets-Unnamed_19
Genes (6): TIGIT TNFRSF14 CD86 TNFRSF9 TIRAP HLA-DRA

Column: medi-102-e33686-s001.xlsx-29_different_gene_sets-Unnamed_20
Genes (5): CCR8 MAL ILF2 IDO2 IL33

Column: medi-102-e33686-s001.xlsx-29_different_gene_sets-Unnamed_21
Genes (5): LTA CD276 PTGES LILRB1 CX3CR1

Column: medi-102-e33686-s001.xlsx-29_different_gene_sets-Unnamed_22
Genes (6): DOK2 TNFRSF12A CD40 SLC35F2 CCR8 HLA-F

Column: medi-102-e33686-s001.xlsx-29_different_gene_sets-Unnamed_23
Genes (6): HLA-G TNFRSF4 SCARB1 CD6 TNFSF12 IL21R

Column: medi-102-e33686-s001.xlsx-29_different_gene_sets-Unnamed_24
Genes (6): CD14 PAG1 AHCYL1 HLA-DMB CSF3 TNFSF14

Column: medi-102-e33686-s001.xlsx-29_different_gene_sets-Unnamed_25
Genes (6): BLNK TNFSF4 LAX1 SOCS2 HLA-DPA1 HHLA2

Column: medi-102-e33686-s001.xlsx-29_different_gene_sets-Unnamed_26
Genes (5): BMP3 ETV7 PLEK CD244 IFIT3

Column: medi-102-e33686-s001.xlsx-29_different_gene_sets-Unnamed_27
Genes (5): RETNLB CD274 BCL2L1 PIK3CD CX3CL1

Column: medi-102-e33686-s001.xlsx-29_different_gene_sets-Unnamed_28
Genes (5): BMP5 SLAMF1 RRAGB HAVCR2 IFIT2

Column: medi-102-e33686-s001.xlsx-29_different_gene_sets-Unnamed_29
Genes (5): XCL1 CD27 ISG15 CXCR2 ACSL4

Column: medi-102-e33686-s001.xlsx-29_different_gene_sets-Unnamed_30
Genes (5): TNFRSF10D GPR171 CHRNA6 BTLA OAS2

Column: medi-102-e33686-s001.xlsx-29_different_gene_sets-Unnamed_31
Genes (5): BATF BMP2 REL XCL2 LGALS9

Column: medi-102-e33686-s001.xlsx-29_different_gene_sets-Unnamed_32
Genes (5): TBX21 CXCL14 TMIGD2 LAX1 OAS3

Column: medi-102-e33686-s001.xlsx-29_different_gene_sets-Unnamed_33
Genes (5): CD2 CD28 CD44 CCL28 ADPRH

Column: medi-102-e33686-s001.xlsx-29_different_gene_sets-Unnamed_34
Genes (5): CD53 PPARG CD48 TNFRSF4 CXCL3

Column: medi-102-e33686-s001.xlsx-29_different_gene_sets-Unnamed_35
Genes (5): ANKRD10 TNFRSF25 KLHL6 BST2 BMP6

Column: medi-102-e33686-s001.xlsx-29_different_gene_sets-Unnamed_36
Genes (5): CD274 CD40LG OAS1 CCL21 SLAMF6

Column: medi-102-e33686-s001.xlsx-29_different_gene_sets-Unnamed_37
Genes (5): NOX1 CD40 ADORA2A CASP1 CXCL9

Column: medi-102-e33686-s001.xlsx-29_different_gene_sets-Unnamed_38
Genes (5): VTCN1 CCL23 LY75 PLA2G2A SIT1

Column: medi-102-e33686-s001.xlsx-29_different_gene_sets-Unnamed_39
Genes (5): NPTN CD160 IFIT1 IL6 TNFRSF4

Column: medi-102-e33686-s001.xlsx-29_different_gene_sets-Unnamed_40
Genes (5): CD44 IFITM3 CD79A TNFRSF18 SSTR3

Column: medi-102-e33686-s001.xlsx-29_different_gene_sets-Unnamed_41
Genes (5): IL17RD IL1RN GRSF1 TNFSF18 CD247
